Paper: PMC6262977 (part 1 of 2)
Gene lists read by software from the paper's tables and supplementary files (Rummagene). Names were converted to human gene symbols, whatever the organism studied; row order is not kept.

Column: 13073_2018_601_MOESM4_ESM.xlsx-Table_S3-Table_S3_Genes_where_30_of_tumors_had_gain_or_deletion_at_week_12_in_Combination-arm
Caption: while others seem to persist during treatment with chemotherapy in combination with bevacizumab (Fig. **4**)  Table S3. Aberrant genes in > 30% of the samples at week 12 within the Combination arm. (XLSX 26 kb)
Genes (569): AASDHPPT ABCC4 ABHD13 ACAD8 ACAT1 ACRV1 ACY3 ADAM28 ADAM7 ADAMDEC1 ADAMTS15 ADAMTS8 ADCY8 ADGRB1 ADPRHL1 ADRA1A AGO2 AGPAT5 AIP ALDH3B1 ALG9 ALKBH8 ANGPT2 ANGPTL5 ANKK1 ANKRD10 ANKRD42 ANO1 APLP2 APOA1 APOA4 APOA5 APOC3 ARC ARCN1 ARGLU1 ARHGAP32 ARHGAP42 ARHGEF12 ARHGEF7 ASAH1 ASAP1 ATM ATP11A ATP4B ATP5MG ATP6V1B2 B3GAT1 BACE1 BARX2 BCO2 BIN3 BIRC2 BIRC3 BIVM BIVM-ERCC5 BLK BMP1 BNIP3L BSX BTG4 BUD13 C11orf24 C11orf52 C11orf65 C11orf71 C11orf87 C8orf74 CABP2 CABP4 CADM1 CARD16 CARD18 CARS2 CASP12 CASP4 CASP5 CCAR2 CCDC15 CCDC25 CCDC81 CCDC82 CCDC83 CCDC89 CCDC90B CCN4 CCND1 CD3D CD3E CDC16 CDCA2 CDK2AP2 CDON CEP126 CEP164 CEP57 CFAP300 CFAP68 CHAMP1 CHEK1 CHKA CHMP7 CHRNA2 CLCF1 CLDN10 CLDN23 CLMP CLU CLYBL CNOT7 CNTN5 COL22A1 COL4A1 COL4A2 CRTAM CRYAB CSGALNACT1 CSMD1 CTSB CTSC CTTN CUL4A CUL5 CWC15 CWF19L2 CYP11B1 CYP11B2 DAOA DCPS DCT DCTN6 DCUN1D2 DCUN1D5 DDIAS DDX10 DDX25 DEFA1 DEFA4 DEFA5 DEFA6 DEFB1 DEFB130A DEFB134 DEFB135 DEFB136 DENND3 DIXDC1 DLAT DLC1 DMTN DNAAF11 DNAJC3 DOCK5 DOCK9 DOK2 DRD2 DSCAML1 DUSP4 DYNC2H1 DZIP1 EBF2 EED EFNB2 EFR3A EI24 ELMOD1 ELP3 ENDOD1 ENTPD4 EPHX2 ERCC5 ERI1 ESAM ESCO2 ETS1 EXPH5 EXTL3 F10 F7 FADD FAM135B FAM167A FAM181B FAM76B FARP1 FBXO16 FDFT1 FDX1 FDXACB1 FEZ1 FGF14 FGF19 FGF20 FGF3 FGL1 FHIP2B FLI1 FOXRED1 FXYD2 FXYD6 FXYD6-FXYD2 FYRD1 FZD3 GATA4 GFRA2 GGACT GLB1L2 GLB1L3 GLI4 GML GNRH1 GPC6 GPIHBP1 GPR152 GPR18 GPR180 GPR20 GRAMD1B GRIA4 GRIK4 GRK2 GRM5 GRTP1 GSDMD GSR GSTP1 GTF2E2 GUCY1A2 HEPACAM HHLA1 HIKESHI HLA-DPB1 HLA-DQB1 HLA-E HMBOX1 HOATZ HR HS6ST3 HSPA8 HSPB2 HTR3A HTR3B HYLS1 IFT46 IGSF9B IL10RA IL18 ING1 INTS10 INTS9 IPO5 IRS2 ITGBL1 JAM3 JAML JHY JRK JRKL KBTBD3 KCNJ1 KCNJ5 KCNK9 KCNQ3 KCTD9 KDM2A KDM4D KDM4E KIF13B KIRREL3 KMT2A KMT5B LAMP1 LAYN LEPROTL1 LIG4 LONRF1 LOXL2 LPL LRP5 LRTM3 LTO1 LY6H LY6K LYNX1 LYPD2 LZTS1 MAFA MAML2 MBNL2 MBOAT4 MCPH1 ME3 METTL21C MFHAS1 MICU3 MMP1 MMP10 MMP12 MMP13 MMP20 MMP27 MMP3 MMP7 MMP8 MPZL2 MPZL3 MROH5 MSANTD2 MSANTD4 MSR1 MSRA MTMR2 MTMR7 MTMR9 MTUS1 MYO16 NALCN NALF1 NAT1 NAT2 NAXD NCAM1 NCAPD3 NDRG1 NDUFS8 NDUFV1 NECTIN1 NEFL NEFM NEIL2 NFRKB NKAPD1 NKX2-6 NKX3-1 NNMT NPAT NPM2 NRG1 NRGN NTM NUDT8 NUGGC NXPE1 NXPE2 NXPE4 OAF OC90 OPCML OR10D3 OR10G4 OR10G7 OR4D5 OR6M1 OR6T1 OR6X1 OR8A1 OR8B2 OR8B3 OR8B4 OR8B8 OR8D1 OR8D2 OR8D4 OR8G1 OXGR1 PAFAH1B2 PANX3 PATE1 PATE2 PATE3 PATE4 PBK PCCA PCF11 PCID2 PCM1 PCSK7 PDGFD PDGFRL PDLIM2 PGR PHF20L1 PHLDB1 PHYHIP PICALM PINX1 PIWIL2 PKNOX2 PLET1 PNMA2 POGLUT2 POGLUT3 POLR3D POU2AF1 POU2AF2 POU2AF3 POU2F3 PPFIA1 PPP1CA PPP1R3B PPP2CB PPP2R1B PPP2R2A PRAG1 PRCP PRDM10 PROZ PRSS23 PRSS55 PSCA PSD3 PSG1 PSG11 PSG2 PSG6 PSG7 PTK2 PTK2B PTP4A3 PTS PURG PUS3 R3HCC1 RAB20 RAB30 RAB38 RAB39A RAD9A RAP2A RASA3 RBM7 RBPMS RDX REXO2 RHOBTB2 RHOD RHPN1 RNF214 ROBO3 ROBO4 RP1L1 RPS6KB2 RPUSD4 SARAF SC5D SCARA3 SCARA5 SCN2B SCN3B SCN4B SESN3 SFTPC SGCZ SH2D4A SIAE SIDT2 SIK2 SIK3 SIRAL1 SLC10A2 SLC15A1 SLC18A1 SLC25A37 SLC35F2 SLC35G5 SLC37A2 SLC39A14 SLC45A4 SLC7A2 SLC9D1 SLN SLURP1 SNX19 SORBS3 SORL1 SOX1 SOX21 SOX7 SPA17 SPACA7 SPATA19 SRPRA SRSF8 SSH3 ST14 ST3GAL1 ST3GAL4 STC1 STK24 STMN4 STT3A SYT12 SYTL2 TAGLN2 TBCEL TBX10 TCIRG1 TECTA TEX12 TEX15 TEX29 TEX30 TFDP1 TG TGDS THEM6 THYN1 TIMM8B TIRAP TLCD5 TM9SF2 TMEM123 TMEM135 TMEM218 TMEM25 TMEM255B TMEM45B TMEM71 TMPRSS13 TMPRSS4 TMPRSS5 TMTC4 TNFRSF10A TNFRSF10B TNFRSF10C TNFRSF10D TNFSF13B TNKS TOP1MT TP53AIP1 TPP2 TRAPPC9 TRIM29 TRIM35 TRPC6 TSNARE1 TTC12 TUBGCP3 TUSC3 UBAC2 UBASH3B UBE4A UBXN8 UGGT2 UNC93B1 UPF3A USP28 UVRAG VPS26B VPS37A VSIG2 VWA5A WRN XKR5 XKR6 XPO7 ZBTB16 ZC3H12C ZC3H3 ZDHHC2 ZFAT ZFP41 ZIC2 ZIC5 ZNF202 ZNF395 ZNF696 ZPR1 ZW10

Column: 13073_2018_601_MOESM6_ESM.xlsx-Table_S5-Table_S5_Genes_where_30_of_tumors_had_gain_or_deletion_at_week_12_in_Chemotherapy-arm
Caption: FEC, more than 30% of the non-responding tumors still exhibit gain of 1q, 8q23-q24, 1**6**  Table S5. Aberrant genes in > 30% of the samples at week 12 within the Chemotherapy arm. (XLSX 71 kb)
Genes (2054): A4GALT AARD AASDHPPT ABAT ABCA3 ABCB10 ABCC1 ABCC6 ABCG4 ABL2 ABR ACAP1 ACAT1 ACBD3 ACBD6 ACKR1 ACO2 ACP6 ACR ACSM1 ACSM2A ACSM2B ACSM3 ACSM5 ACTA1 ACTN2 ADA2 ADAM15 ADAMTSL4 ADAR ADCY10 ADCY8 ADCY9 ADGRB1 ADIPOR1 ADM2 ADORA1 ADORA2A ADORA2B ADPRM ADSL ADSS2 AGO2 AGT AHCTF1 AHSP AIDA AIFM3 AIM2 AIPL1 AKAP10 AKAP11 AKT3 ALDH3A1 ALDH3A2 ALDH9A1 ALG1 ALG11 ALG12 ALG5 ALG9 ALKBH5 ALKBH8 ALOX12 ALOX12B ALOX15 ALOX15B ALOX5AP ALOXE3 ANGEL2 ANGPTL1 ANKFY1 ANKK1 ANKRD34A ANKRD35 ANKRD45 ANKRD54 ANKS3 ANKS4B ANO1 ANP32E ANXA13 ANXA9 AP1B1 APCS APH1A APOA1 APOA2 APOA4 APOA5 APOBEC3C APOBEC3D APOBEC3F APOBEC3G APOBEC3H APOC3 APOL1 APOL2 APOL3 APOL4 APOL5 APOL6 AQP10 AQP8 ARC ARCN1 ARF1 ARFGAP3 ARHGAP17 ARHGAP30 ARHGAP39 ARHGAP44 ARHGAP8 ARHGEF11 ARHGEF15 ARHGEF2 ARID4B ARL11 ARL6IP1 ARL8A ARMC5 ARNT ARPC5 ARRB2 ARSA ARV1 ARVCF ASAP1 ASCC2 ASCL5 ASGR1 ASGR2 ASH1L ASPA ASPHD2 ASPM ASTN1 ATAD2 ATF3 ATF6 ATF7IP2 ATM ATP1A2 ATP1A4 ATP1B1 ATP1B2 ATP2A1 ATP2A3 ATP2B4 ATP5MG ATP6V1E1 ATP6V1G3 ATP7B ATP8B2 ATPAF2 ATXN10 ATXN2L AURKB AXDND1 AXIN1 B3GALNT2 B3GALT2 B3GLCT B4GALT3 B9D1 BACC1 BACE1 BAIAP2L2 BAIAP3 BATF3 BCAN BCKDK BCL2L13 BCL6B BCL7C BCL9 BCL9L BCO2 BCR BFAR BID BIK BLZF1 BMERB1 BNIPL BOP1 BORCS6 BPIFC BPNT1 BRCA2 BRD1 BRINP2 BRINP3 BROX BTG2 BTG4 BUD13 C11orf52 C11orf65 C11orf71 C11orf87 C16orf54 C16orf82 C16orf89 C16orf96 C1QBP C1QTNF6 C1QTNF8 C1orf105 C1orf115 C1orf116 C1orf198 C1orf21 C1orf35 C1orf53 C1orf74 C22orf15 C22orf23 C22orf31 C22orf39 C22orf42 C2CD2L C4BPA C4BPB C8orf33 CA14 CAB39L CABIN1 CACNA1E CACNA1I CACNA1S CACNG2 CACNG3 CACYBP CADM1 CADM3 CAMK1G CAMKK1 CAMSAP2 CAMTA2 CAPN15 CAPN2 CAPN8 CARD10 CARD16 CARD18 CARHSP1 CASKIN1 CASP12 CASP4 CASP5 CASQ1 CBL CBX6 CBX7 CBY1 CCDC116 CCDC117 CCDC122 CCDC134 CCDC157 CCDC169 CCDC169-SOHLH2 CCDC181 CCDC185 CCDC190 CCDC42 CCDC70 CCDC78 CCN4 CCNA1 CCNF CCP110 CCSAP CCT3 CCT8L2 CD160 CD1A CD1B CD1C CD1D CD244 CD247 CD2BP2 CD34 CD3D CD3E CD46 CD48 CD55 CD5L CD84 CDADC1 CDC42EP1 CDC42SE1 CDC45 CDC73 CDIP1 CDIPT CDK18 CDPF1 CDR2 CDRT15 CDRT15L2 CDRT4 CECR2 CELF3 CELSR1 CENATAC CENPF CENPL CENPM CENPV CEP164 CEP170 CEP20 CEP350 CERK CERS2 CFAP119 CFAP126 CFAP141 CFAP45 CFAP52 CFAP68 CFHR2 CFHR4 CFHR5 CGN CHADL CHD1L CHD3 CHEK2 CHI3L1 CHIT1 CHKB CHP2 CHRM3 CHRNB1 CHRNB2 CHRNE CHTF18 CHTOP CIAO3 CIART CIITA CIMIP4 CKAP2 CKS1B CLCN7 CLDN5 CLDN6 CLDN9 CLEC10A CLEC20A CLK2 CLN3 CLTCL1 CLUH CNIH3 CNIH4 CNMD CNST CNTN2 CNTROB COA6 COG2 COG3 COG6 COG7 COL22A1 COLEC10 COLGALT2 COMT COP1 COPA COQ3 COQ7 COQ8A CORO7 COX10 COX20 CPB2 CPPED1 CPT1B CR1 CR1L CR2 CRABP2 CRAMP1 CRB1 CRCT1 CREBBP CREG1 CRELD2 CRK CRKL CRNN CRP CRTC2 CRYAB CRYBB1 CRYBB2 CRYBB3 CRYM CSDC2 CSF2RB CSNK1E CSRP1 CTC1 CTF1 CTNS CTSK CTSS CTTN CUL5 CWF19L2 CXCL16 CXCR5 CYB5D2 CYB5R1 CYB5R3 CYC1 CYP11B1 CYP11B2 CYP2D7 CYRIB CYSLTR2 CYTH4 DAP3 DARS2 DCAF5 DCAF6 DCAF8 DCLK1 DCST1 DCST2 DCTN5 DCTPP1 DCUN1D3 DDR2 DDX10 DDX17 DDX59 DDX6 DEDD DEGS1 DENND1B DENND3 DEPDC5 DERL2 DERL3 DESI1 DESI2 DEXI DGAT1 DGCR2 DGCR6 DGCR8 DGKH DHRS12 DHRS7C DHX33 DHX9 DISC1 DISP1 DIXDC1 DLAT DLEU7 DLG4 DMC1 DNAAF11 DNAAF8 DNAH14 DNAH3 DNAH9 DNAJA3 DNAJB7 DNAJC15 DNAL4 DNASE1 DNM3 DOC2A DOC2B DPAGT1 DPH1 DPM3 DPT DRC3 DRC8 DRD2 DRG1 DRG2 DRICH1 DSCAML1 DSTYK DTL DUSP10 DUSP12 DUSP18 DUSP23 DYRK3 E4F1 EARS2 EBPL ECM1 EDARADD EDEM3 EEF1D EEF2K EFCAB6 EFNA1 EFNB3 EFR3A EGLN1 EIF2D EIF3D EIF3H EIF3L EIF4ENIF1 EIF5A ELAC2 ELF1 ELF3 ELFN2 ELK4 ELMOD1 ELOB EMID1 EMP2 ENAH ENO3 ENOX1 ENPP2 ENSA ENTHD1 EP300 EPHX1 EPN2 EPPK1 EPRS1 EPSTI1 ERCC4 ERI2 ERICH6B ERN2 ERO1B ESD ESRRG ESS2 ETNK2 ETV3 ETV3L EVPLL EXO1 EXOC8 EXOSC8 EXPH5 F11R F13B F5 FADD FAM124A FAM135B FAM163A FAM177B FAM20B FAM216B FAM227A FAM234A FAM78B FAM89A FAM91A1 FBRS FBXL16 FBXL19 FBXO28 FBXO32 FBXO39 FBXO7 FBXW10 FBXW10B FCAMR FCER1A FCER1G FCMR FCRL1 FCRL2 FCRL3 FCRL4 FCRL5 FCRL6 FCRLA FCRLB FDPS FDX1 FDXACB1 FER1L6 FGF11 FGF19 FGF3 FH FIRRM FLAD1 FLCN FLG FLG2 FLT1 FLVCR1 FLYWCH1 FLYWCH2 FMN2 FMO1 FMO2 FMO3 FMO4 FMO5 FMOD FNDC3A FOXH1 FOXO1 FOXR1 FOXRED2 FREM2 FSAF1 FUS FXYD2 FXYD6 FXYD6-FXYD2 GAA GAB4 GABARAP GABPB2 GAL3ST1 GALNT2 GALR3 GARIN4 GAS7 GATAD2B GBA1 GCAT GCSAML GDE1 GEMIN4 GFER GGA1 GGA2 GGPS1 GGT1 GGT5 GGT6 GGTLC2 GID4 GJA5 GJA8 GLI4 GLIS2 GLP2R GLUL GLYR1 GML GNB1L GNG4 GNPAT GNPTG GOLPH3L GOLT1A GON4L GORAB GP2 GPA33 GPAA1 GPALPP1 GPATCH2 GPATCH4 GPIHBP1 GPR137B GPR139 GPR161 GPR20 GPR25 GPR37L1 GPRC5B GRAMD4 GRAP2 GREM2 GRIA4 GRIN2A GRK3 GSC2 GSDMC GSDMD GSG1L GSPT1 GTF2F2 GTF3C1 GTPBP1 GTSE1 GUCD1 GUCY1A2 GUCY2D H2AC25 H2BC21 H3-3A H3-4 HAGH HAPLN2 HAPSTR1 HAX1 HBA1 HBM HBZ HCN3 HDAC10 HDGF HDHD5 HEATR1 HHAT HHIPL2 HHLA1 HIC2 HINFP HIRA HJV HLX HMBS HMCN1 HMGB1 HMGXB4 HMOX1 HMOX2 HNRNPA1L2 HNRNPU HOATZ HORMAD1 HORMAD2 HPS4 HS3ST3A1 HS3ST3B1 HS3ST4 HS3ST6 HSCB HSD11B1 HSD17B7 HSF1 HSPA6 HSPB2 HSPH1 HTR2A HTR3A HTR3B HYOU1 IARS2 IBA57 IER5 IFI16 IFT140 IFT27 IFT38 IFT46 IGFN1 IGLL1 IGSF6 IGSF8 IGSF9 IL10 IL10RA IL17RA IL17REL IL18 IL19 IL20 IL21R IL24 IL2RB IL32 IL4R IL6R ILDR2 ILF2 INAVA INO80E INPP5J INPP5K INSRR INTS3 INTS7 IPO9 IQANK1 IQCK IQGAP3 IRF2BP2 IRF6 ISG20L2 ISX ITGA10 ITGAD ITGAE ITGAL ITGAM ITGAX ITLN1 ITM2B ITPKB ITPRIPL2 IVL IVNS1ABP JAML JMJD4 JOSD1 JRK KATNAL1 KATNIP KBTBD3 KBTBD6 KBTBD7 KCNAB3 KCNH1 KCNJ10 KCNJ12 KCNJ4 KCNJ9 KCNK1 KCNK2 KCNK9 KCNN3 KCNQ3 KCNRG KCNT2 KCTD11 KCTD13 KCTD17 KCTD3 KCTD5 KDELR3 KDM5B KDM6B KDM8 KHDRBS3 KIAA0040 KIAA0753 KIAA0930 KIAA1614 KIAA1671 KIF14 KIF1C KIF21B KIF22 KIF26B KIFAP3 KIRREL1 KISS1 KL KLHDC8A KLHDC9 KLHL12 KLHL20 KLHL38 KMO KMT2A KNOP1 KPLCE KPNA3 KPRP KRABD5 KREMEN1 KREMEN2 KRTAP21-1 L3MBTL2 LACC1 LAD1 LAMB3 LAMC1 LAMC2 LAMTOR2 LARGE1 LAT LAX1 LAYN LBR LCE1B LCE1C LCE1D LCE1E LCE1F LCE2A LCE2B LCE2C LCE3A LCE3B LCE3C LCE3D LCE3E LCE4A LCE5A LCMT1 LCP1 LDAF1 LEFTY2 LELP1 LEMD1 LGALS2 LGALS8 LGR6 LHFPL6 LHFPL7 LHX4 LHX9 LIAT1 LIMK2 LIN9 LINGO4 LITAF LIX1L LLGL1 LMF1 LMNA LMOD1 LMX1A LOC102724197 LPGAT1 LRATD2 LRCH1 LRRC14 LRRC52 LRRC63 LRRC71 LRRC75A LRRN2 LTAP1 LUC7L LY6H LY6K LY9 LYNX1 LYPD2 LYPD8 LYPLAL1 LYRM1 LYST MAEL MAFA MAFF MAL2 MAP10 MAP2K3 MAP2K4 MAPK1 MAPK11 MAPK3 MAPK7 MAPK8IP3 MAPKAPK2 MARF1 MARK1 MB MCAT MCHR1 MCL1 MCM5 MDM4 MED15 MED30 MED31 MED4 MED9 MEDAG MEF2D MEFV MEI1 METRN METTL13 METTL16 METTL22 METTL25B METTL9 MFAP4 MFNG MFRP MFSD6L MGAT3 MGRN1 MGST3 MICAL3 MIEF1 MINDY1 MINK1 MIS12 MLC1 MLLT11 MLNR MMP11 MMP25 MN1 MNDA MNT MORC2 MOSMO MOV10L1 MPC2 MPG MPHOSPH6 MPPED1 MPRIP MPST MPV17L MPZL1 MPZL2 MPZL3 MR1 MRM3 MROH5 MROH6 MROH9 MRPL28 MRPL40 MRPL55 MRPL9 MRPS14 MRPS21 MRPS31 MRTFA MRTFB MSANTD4 MSRB1 MSTO1 MTFP1 MTMR11 MTMR3 MTR MTRF1 MTSS1 MTUS2 MTX1 MVP MYBBP1A MYBPH MYC MYH10 MYH11 MYH13 MYH2 MYH3 MYH4 MYH9 MYL11 MYO15A MYO18B MYOC MYOCD MYOG N4BP2L1 N4BP2L2 NAA16 NAA38 NAGA NAGPA NATD1 NAV1 NAXE NBEA NCAM1 NCAPH2 NCF2 NCF4 NCOR1 NCSTN NDE1 NDEL1 NDRG1 NDUFA6 NDUFAB1 NDUFB10 NDUFB9 NDUFS2 NECTIN4 NEFH NEK2 NEK3 NEK5 NEK7 NENF NES NEURL4 NF2 NFAM1 NFASC NFATC2IP NHERF2 NHLH1 NHLRC3 NIBAN1 NID1 NIPSNAP1 NKAPD1 NLGN2 NLRC3 NLRP1 NLRP3 NLRX1 NME4 NME7 NMNAT2 NMRAL1 NNMT NOL12 NOMO1 NOMO3 NOS1AP NPAT NPHS2 NPIPB3 NPL NPR1 NPRL3 NPTXR NPW NR1I3 NRBP2 NSL1 NSMCE1 NSMCE2 NT5M NTAN1 NTAQ1 NTHL1 NTMT2 NTN1 NTPCR NTRK1 NUAK2 NUBP1 NUBP2 NUCKS1 NUDCD1 NUDT15 NUDT16L1 NUDT17 NUF2 NUFIP1 NUP133 NUP210L NUP50 NUP88 NUPR1 NVL NXN NXPE1 NXPE2 NXPE4 OAZ3 OBSCN OC90 ODF4 ODR4 OLFM4 OLFML2B OPLAH OPN3 OPTC OR10J1 OR10J5 OR10K1 OR10K2 OR10R2 OR10T2 OR10Z1 OR11L1 OR14A16 OR14C36 OR1A1 OR1A2 OR1C1 OR1D2 OR1D4 OR1E2 OR1G1 OR1L8 OR2B11 OR2C1 OR2C3 OR2G2 OR2G3 OR2L13 OR2M2 OR2M4 OR2M7 OR2T1 OR2T12 OR2T27 OR2T34 OR2T6 OR2T8 OR2W3 OR3A1 OR3A2 OR3A3 OR6F1 OR6K2 OR6K6 OR6N1 OR6N2 OR6P1 OR6Y1 OR9H1 OSBP2 OSM OTOA OTUD7B P2RX1 P2RX5 P2RX6 PACC1 PACSIN2 PAFAH1B1 PAFAH1B2 PALB2 PAM16 PAN3 PANX2 PAPPA2 PAQR6 PARN PARP1 PARP10 PARVB PARVG PATZ1 PBX1 PBXIP1 PCNX2 PCP4L1 PCSK7 PDC PDILT PDPK1 PDS5B PDXDC1 PDXP PDZD9 PDZK1 PEA15 PEAR1 PELP1 PEMT PER1 PES1 PEX11B PEX19 PEX26 PFAS PFDN2 PFKFB2 PGAP6 PGBD2 PGBD5 PGLYRP3 PGLYRP4 PGP PHETA2 PHF11 PHF20L1 PHF21B PHF23 PHF5A PHKG2 PHLDB1 PI4KA PI4KB PICK1 PIGC PIGL PIGM PIGQ PIGR PIK3C2B PIK3IP1 PIK3R5 PIK3R6 PIP5K1A PIRT PISD PITPNA PITPNB PITPNM3 PIWIL3 PKDREJ PKLR PKMYT1 PKP1 PLA2G3 PLA2G4A PLA2G6 PLCG2 PLD2 PLD5 PLD6 PLEC PLEKHA6 PLEKHO1 PLET1 PLK1 PLSCR3 PLXNA2 PM20D1 PMF1-BGLAP PMM2 PMP22 PMVK PNPLA3 PNPLA5 POGK POGLUT3 POGZ POLDIP3 POLR2A POLR2F POLR3C POLR3E POLR3GL POLR3H POLR3K POMP POSTN POU2AF1 POU2AF2 POU2AF3 POU2F1 POU5F1B PPARA PPFIA1 PPFIA4 PPIL2 PPL PPM1F PPP1R12B PPP1R16A PPP2R1B PPP2R5A PPP6R2 PRAME PRCC PRELP PRG4 PRKAB2 PRKCB PRM2 PRODH PROSER1 PROX1 PRPF3 PRPF8 PRPSAP2 PRR14 PRR14L PRR35 PRR5 PRR9 PRRC2C PRRT2 PRRX1 PRSS21 PRSS22 PRSS27 PRSS33 PRSS36 PRSS38 PRUNE1 PSCA PSEN2 PSMB4 PSMD4 PTGS2 PTK2 PTP4A3 PTPN14 PTPRC PTS PTX4 PUF60 PVALB PYCARD PYCR2 PYCR3 PYHIN1 QPRT QSOX1 RAB29 RAB36 RAB39A RAB40C RAB4A RABEP1 RABEP2 RABGAP1L RABIF RABL2B RAC2 RAD21 RAI1 RALGPS2 RANBP1 RANGAP1 RAP1GAP2 RASAL2 RASD1 RASD2 RASSF5 RB1 RBBP5 RBBP6 RBFOX2 RBM34 RBM7 RBX1 RC3H1 RCBTB1 RCBTB2 RCOR3 RCSD1 RCVRN RD3 RDX REN REXO2 RFC3 RFLNB RFPL1 RFPL2 RFPL3 RFX5 RFXAP RGCC RGL1 RGL4 RGS1 RGS11 RGS13 RGS16 RGS18 RGS2 RGS21 RGS4 RGS5 RGS7 RGS8 RGSL1 RHBDD3 RHBDF1 RHBG RHOT2 RHOU RHPN1 RIBC2 RIIAD1 RILP RIT1 RMI2 RNASEH2B RNASEL RNF115 RNF139 RNF185 RNF187 RNF2 RNF214 RNF215 RNF222 RNF26 RNF40 RNPEP RNPS1 RO60 RORC RPA1 RPAIN RPH3AL RPL26 RPL3 RPL3L RPL8 RPRD2 RPS15A RPS19BP1 RPS25 RPS6KC1 RPTN RRN3 RRP15 RSL1D1 RSPH14 RTCB RTL6 RTN4R RTN4RL1 RUBCNL RUSF1 RXFP2 RXRG RYR2 S100A1 S100A10 S100A11 S100A12 S100A16 S100A2 S100A4 S100A5 S100A7 S100A8 S100A9 SACK1F SAMM50 SAT2 SBF1 SBK1 SCAMP3 SCARF1 SCARF2 SCCPDH SCIMP SCN2B SCN4B SCNN1B SCNN1G SCO1 SCRIB SCRT1 SCUBE1 SCYL3 SDCCAG8 SDE2 SDF2L1 SDHC SDR42E1 SEC14L2 SEC14L3 SEC14L4 SEC14L5 SEC14L6 SEC16B SELE SELENBP1 SELENOM SELENOO SELL SELP SEMA4A SEMA6C SENP3 SEPHS2 SERPINC1 SERPIND1 SERPINE3 SERPINF1 SERPINF2 SERTAD4 SERTM1 SETD1A SETDB1 SETDB2 SEZ6L SEZ6L2 SF3A1 SF3B4 SFI1 SFT2D2 SGF29 SGSM2 SGSM3 SH2D1B SH2D2A SH3BP1 SH3BP5L SHANK3 SHBG SHC1 SHCBP1L SHE SHISA6 SHISA8 SHISA9 SHISAL1 SHMT1 SHPK SIAH3 SIDT2 SIK2 SIK3 SIPA1L2 SIRAL2 SLAMF1 SLAMF6 SLAMF7 SLAMF8 SLAMF9 SLC13A5 SLC16A11 SLC16A13 SLC16A8 SLC19A2 SLC25A1 SLC25A11 SLC25A15 SLC25A17 SLC25A18 SLC25A30 SLC25A35 SLC25A44 SLC26A9 SLC27A3 SLC2A11 SLC2A4 SLC30A1 SLC30A10 SLC30A8 SLC35F2 SLC35F3 SLC37A4 SLC39A1 SLC41A1 SLC43A2 SLC45A3 SLC45A4 SLC46A3 SLC47A1 SLC47A2 SLC52A1 SLC5A1 SLC5A10 SLC5A11 SLC5A2 SLC5A4 SLC60A1 SLC7A1 SLC7A4 SLC9C2 SLN SLURP1 SLX4 SMAD9 SMARCB1 SMC1B SMCP SMCR8 SMG1 SMG5 SMG6 SMG7 SMIM2 SMIM45 SMTN SMYD2 SMYD3 SMYD4 SNAP29 SNAP47 SNAPIN SNN SNRNP25 SNRPD3 SNRPE SNU13 SNX27 SNX29 SOAT1 SOHLH2 SOX10 SOX13 SPART SPATA17 SPATA22 SPATA45 SPATC1 SPDYE4 SPECC1 SPECC1L SPMIP3 SPN SPNS1 SPNS2 SPNS3 SPRR1A SPRR1B SPRR2B SPRR2D SPRR2G SPRR3 SPRR4 SPRTN SPRYD7 SPTA1 SQLE SRCAP SREBF1 SREBF2 SRGAP2 SRL SRP9 SSR2 SSTR3 ST3GAL1 STARD13 STOML3 STUB1 STUM STX1B STX6 STX8 SUCLA2 SUCO SUGT1 SULT1A1 SULT4A1 SUN2 SUPT20H SUSD2 SUSD4 SV2A SWT1 SYCE3 SYN3 SYNGR1 SYT11 SYT14 SYT17 SYT2 TAB1 TADA1 TAF1A TAF5L TAFA5 TAGLN2 TANGO2 TAOK2 TARBP1 TARS2 TATDN1 TATDN3 TBC1D10A TBC1D10B TBC1D22A TBCE TBL3 TBX1 TBX19 TCF20 TCHH TCHHL1 TCN2 TDRD10 TDRD5 TDRKH TEDDM1 TEF TEKT1 TEKT3 TEKT5 TELO2 TEX12 TEX26 TEX35 TFAP4 TFB2M TFIP11 TG TGFB2 THAP7 THEM4 THEM5 THEM6 THOC5 THSD1 THUMPD1 THY1 TIMM17A TIMM22 TIMM8B TIMP3 TIPRL TLCD3A TLCD3B TLR5 TM4SF5 TMC5 TMC7 TMCC2 TMCO1 TMEM107 TMEM11 TMEM114 TMEM121B TMEM183A TMEM184B TMEM186 TMEM204 TMEM219 TMEM220 TMEM25 TMEM63A TMEM65 TMEM71 TMEM81 TMEM9 TMEM95 TMOD4 TMPRSS13 TMPRSS4 TMPRSS5 TMPRSS6 TNFRSF11B TNFRSF13B TNFRSF17 TNFSF11 TNFSF12 TNFSF18 TNFSF4 TNN TNNI1 TNNT2 TNP2 TNR TNRC6A TNRC6B TOB2 TOM1 TOM1L2 TOMM20 TOMM22 TONSL TOP1MT TOP3A TOP3B TOR1AIP1 TOR1AIP2 TOR3A TP53 TP53BP2 TPM3 TPR TPSG1 TPST2 TPT1 TRABD TRAF3IP3 TRAF5 TRAP1 TRAPPC4 TRAPPC9 TRARG1 TRHR TRIB1 TRIM11 TRIM13 TRIM58 TRIM67 TRIM72 TRIOBP TRMT1L TRMT2A TRMU TRPC4 TRPS1 TRPV1 TRPV2 TRPV3 TSACC TSC2 TSEN15 TSNARE1 TSNAX TSPO TSR1 TST TTC12 TTC13 TTC19 TTC24 TTC28 TTC38 TTLL1 TTLL12 TUBA8 TUBGCP6 TUFM TUFT1 TVP23A TVP23C TVP23C-CDRT4 TXN2 TXNDC11 TXNIP TXNRD2 TYMP UAP1 UBAP2L UBB UBE2G1 UBE2I UBE2L3 UBE2Q1 UBE2T UBE4A UBFD1 UBL3 UBN1 UCHL5 UCK2 UFC1 UFD1 UFM1 UHMK1 ULK2 UMOD UNKL UPB1 UPK2 UQCC4 UQCR10 UQCRC2 URB2 USF1 USH2A USP18 USP2 USP22 USP28 USP31 USP43 USP7 USPL1 UTP14C UTP23 UTP25 VAMP2 VAMP4 VANGL2 VASH2 VKORC1 VN1R3 VPREB1 VPREB3 VPS11 VPS28 VPS35L VPS36 VPS45 VPS53 VPS72 VSIG8 VWA3A VWA8 WASHC5 WBP2NL WBP4 WDFY2 WDR26 WDR64 WDR81 WNT3A WNT7B WNT9A WRAP53 WSCD1 XAF1 XBP1 XCL1 XCL2 XKR3 XPNPEP3 XPO6 XPR1 XRCC6 XYLT1 YBX2 YDJC YOD1 YPEL1 YWHAE YWHAH YY1AP1 ZAR1L ZBED4 ZBTB16 ZBTB18 ZBTB37 ZBTB4 ZC3H11A ZC3H12C ZC3H13 ZC3H3 ZC3H7A ZC3H7B ZFP3 ZFP41 ZFTRAF1 ZG16 ZG16B ZKSCAN2 ZMAT5 ZMYND15 ZNF124 ZNF16 ZNF174 ZNF18 ZNF200 ZNF205 ZNF213 ZNF250 ZNF251 ZNF263 ZNF267 ZNF280A ZNF280B ZNF281 ZNF286A ZNF287 ZNF34 ZNF48 ZNF496 ZNF500 ZNF517 ZNF572 ZNF594 ZNF597 ZNF623 ZNF624 ZNF629 ZNF648 ZNF668 ZNF669 ZNF670 ZNF672 ZNF678 ZNF687 ZNF688 ZNF695 ZNF696 ZNF7 ZNF707 ZNF74 ZNF747 ZNF75A ZNF771 ZNF843 ZNRF3 ZP2 ZP4 ZPR1 ZSCAN10 ZSCAN32 ZSWIM7 ZW10 ZZEF1

Column: 13073_2018_601_MOESM5_ESM.xlsx-Table_S4-Table_S4_Genes_where_30_of_tumors_had_gain_or_deletion_at_week_25_in_Combination-arm
Caption: 4: Table S3. Frequency of deletions > 30% were observed at chromosomes 6p21.33-p21.32, 8p, 11q13.**5**  Table S4. Aberrant genes in > 30% of the samples at week 25 within the Combination arm. (XLSX 25 kb)
Genes (540): AARD AASDHPPT ABCG4 ACAD8 ACAT1 ACP2 ACR ACRV1 ADAM18 ADAM2 ADAM32 ADAM9 ADAMTS15 ADAMTS8 ADGRA2 ADGRB1 ADM2 AFG1L AGO2 AIG1 AIP AK9 ALG12 ALG9 ALKBH8 ANGPTL5 ANK1 ANKK1 ANKRD42 ANO1 ANXA13 APLP2 APOA1 APOA4 APOA5 APOC3 ARC ARCN1 ARHGAP32 ARHGAP42 ARHGEF12 ARMC2 ARSA ASAP1 ASF1A ASH2L ATAD2 ATM ATP5MG B3GAT1 BACE1 BAG4 BARX2 BCL9L BCO2 BEND6 BIRC2 BIRC3 BRD1 BSX BTG4 BUD13 C11orf52 C11orf65 C11orf71 C11orf86 C11orf87 C2CD2L C2CD3 C8orf76 CABP2 CABP4 CADM1 CARD16 CARD18 CASP12 CASP4 CASP5 CBL CCDC15 CCDC81 CCDC82 CCDC83 CCDC90B CCND1 CCNE2 CD164 CD3D CD3E CDK2AP2 CDON CENATAC CEP126 CEP164 CEP57 CEP57L1 CFAP300 CFAP68 CHEK1 CHKB CLCF1 CLMP CLVS2 CNTN5 COA4 COL14A1 COL22A1 COLEC10 CPQ CPT1B CRELD2 CRTAM CRYAB CSMD3 CTSC CTTN CUL5 CWF19L2 CXCR5 CYP11B1 CYP11B2 CYRIB DCPS DCUN1D5 DDHD2 DDIAS DDX10 DDX25 DDX6 DENND3 DEPTOR DERL1 DHCR7 DIXDC1 DLAT DNAJB13 DPAGT1 DPY19L4 DRD2 DSCAML1 DSCC1 DST DYNC2H1 EBAG9 EED EFR3A EI24 EIF3E EIF3H EIF4EBP1 ELMOD1 EMC2 ENDOD1 ENPP2 ENY2 ERLIN2 ESAM ETS1 EXPH5 EXT1 FABP7 FADD FAM135B FAM181B FAM184A FAM76B FAM91A1 FBXO32 FDX1 FDXACB1 FER1L6 FEZ1 FGF19 FGF3 FGFR1 FLI1 FOXO3 FOXR1 FOXRED1 FUCA2 FXYD2 FXYD6 FXYD6-FXYD2 FYRD1 GINS4 GJA1 GLB1L2 GLB1L3 GLI4 GML GOLGA7 GOT1L1 GPAT4 GPIHBP1 GPR152 GPR20 GRAMD1B GRIA4 GRIK4 GRK2 GRM5 GSDMC GSDMD GSTP1 GUCY1A2 HDAC10 HEPACAM HHLA1 HIKESHI HINFP HIVEP2 HMBS HOATZ HSF2 HSPA8 HSPB2 HTR3A HTR3B HTRA4 HYLS1 HYOU1 IDO1 IDO2 IFT46 IGSF9B IL10RA IL17REL IL18 INTS8 JAM3 JAML JHY JRK JRKL KBTBD3 KCNE3 KCNJ1 KCNJ5 KCNK9 KDM2A KIAA1586 KIRREL3 KLHL38 KMT2A KRTAP5-10 KRTAP5-7 KRTAP5-8 KRTAP5-9 LAPTM4B LAYN LETM2 LRATD2 LSM1 LTO1 LTV1 LY6H LY6K LYNX1 LYPD2 MAFA MAL2 MAML2 MAN1A1 MAPK11 MATN2 MCM9 ME3 MED30 MFRP MICAL1 MLC1 MMP1 MMP10 MMP12 MMP13 MMP20 MMP27 MMP3 MMP7 MMP8 MOV10L1 MPZL2 MPZL3 MROH5 MRPL13 MRPL48 MSANTD2 MSANTD4 MTBP MTDH MTERF3 MTMR2 MTSS1 MYC MYEOV NADSYN1 NCALD NCAM1 NCAPD3 NCAPH2 NDUFAF6 NDUFB9 NDUFV1 NECTIN1 NFRKB NKAPD1 NKX6-3 NLRX1 NNMT NPAT NR2E1 NRGN NSD3 NSMCE2 NTAQ1 NTM NUDCD1 NXPE1 NXPE2 NXPE4 OAF OC90 ODF1 OPCML OR10D3 OR10G4 OR10G7 OR4D5 OR6M1 OR6T1 OR6X1 OR8A1 OR8B2 OR8B3 OR8B4 OR8B8 OR8D1 OR8D2 OR8D4 OR8G1 OSTM1 OXR1 P4HA3 PAAF1 PAFAH1B2 PANX2 PANX3 PATE1 PATE2 PATE3 PATE4 PC PCF11 PCSK7 PDGFD PEX3 PGM2L1 PGR PHACTR2 PHLDB1 PICALM PKHD1L1 PKIB PKNOX2 PLAGL1 PLEKHA2 PLEKHF2 PLET1 POGLUT3 POLD3 POU2AF1 POU2AF2 POU2AF3 POU2F3 POU5F1B PPFIA1 PPIL6 PPME1 PPP1CA PPP2R1B PPP6R2 PRCP PRDM10 PRSS23 PSCA PTDSS1 PTK2 PTP4A3 PTS PUS3 RAB11FIP1 RAB23 RAB30 RAB38 RAB39A RABL2B RAD21 RAD9A RBM7 RDX REXO2 RHOD RHPN1 RNF139 RNF169 RNF214 RNF26 ROBO3 ROBO4 RPS25 RPS6KB2 RPUSD4 RRM2B RSPO2 SACK1A SAMD12 SBF1 SC5D SCML4 SCN2B SCN3B SCN4B SDC2 SEC63 SELENOO SERINC1 SESN1 SESN3 SF3B5 SFRP1 SHANK3 SIAE SIDT2 SIK2 SIK3 SIRAL1 SLC30A8 SLC35F2 SLC37A2 SLC37A4 SLC45A4 SLN SLURP1 SMPDL3A SNTB1 SNX19 SNX3 SORL1 SPA17 SPATA19 SQLE SRPRA SRSF8 SSH3 ST14 ST3GAL4 STAR STT3A STX11 SYBU SYCE3 SYT12 SYTL2 TACC1 TAF2 TATDN1 TBC1D31 TBC1D32 TBCEL TCIM TECTA TENM4 TEX12 THEM6 THY1 THYN1 TIMM8B TIRAP TLCD5 TMEM123 TMEM135 TMEM218 TMEM25 TMEM45B TMEM65 TMEM74 TMPRSS13 TMPRSS4 TMPRSS5 TNFRSF11B TOP1MT TP53AIP1 TP53INP1 TRABD TRAPPC4 TRAPPC9 TRDN TRHR TRIB1 TRIM29 TRPC6 TRPS1 TSNARE1 TSPYL5 TTC12 TUBGCP6 TYMP UBASH3B UBE4A UBR5 UCP2 UCP3 UPK2 UQCRB USP2 USP28 UTP23 VPS11 VPS26B VSIG2 VWA5A WASHC5 ZBED4 ZBTB16 ZC2HC1B ZC3H12C ZC3H3 ZFP41 ZFPM2 ZHX1 ZHX2 ZMAT4 ZNF202 ZNF451 ZNF572 ZNF696 ZNF703 ZNF706 ZPR1 ZW10
